Gene lists read by software from the paper's tables and supplementary files (Rummagene). Names were converted to human gene symbols, whatever the organism studied; row order is not kept.

Genes (23): ABCC5 FBXW11 OMG UQCRC2 PSMA2 HCN4 HDAC2 PPM1G SEMA3E OPRD1 ZFHX4 SPI1 CAPN1 PEBP1 NOTCH4 SESN3 RELA CLUH CASP1 CEP104 CHRM3 LTBP3 ARPC1B
Column: pcbi.1011222.s007.xlsx-S2_Table-Genes
Caption: activation and NF-κβ pathways in healthy individuals (Fig 4E; see detailed pathway information in **S2 Table**)  Enrichment analysis results for clustergram in Fig 4E.(XLSX)  Click here for additional data file

Paper: PMC10325097
